Source: Rummagene, which extracts columns of genes from supplementary tables. Genes are given as human symbols even where the study used another organism, and not in the table's order.

Genes (342): ACAN, ACTA1, ACTA2, ACTB, ACTC1, ACTG1, ACTG2, ACTN1, ACTR2, ACTR3, ADAM9, ADAMTS1, AKT1, AP5Z1, ARPC2, ARPC3, ASIC3, ATM, ATOSA, ATP6V0C, ATP6V0E2, B2M, BAMBI, BCAR1, BCL7C, BMP1, CAB39, CAPN2, CAV1, CAVIN1, CCL2, CCN1, CCN2, CCNG2, CD44, CD55, CDC42, CDCA7L, CDH1, CDH2, CDH5, CDK1, CDT1, CFAP410, CFL1, CFL2, CHD9, CIB2, CITED2, CKB, CLU, CNN2, COL1A1, COL1A2, COL2A1, COL6A1, COQ8A, COTL1, CTNNA1, CTNNB1, CYB561, DECR2, DENND3, DES, DIAPH1, DKK1, DOK4, DPYSL2, DRAM1, DSG2, DUSP1, DYNC2I2, EDN1, EFNB2, EGFR, EGR1, EHD2, EMD, EMP3, ENO2, EXOSC5, FGF2, FGFR1, FKBP5, FLNA, FLNB, FLNC, FLYWCH2, FMR1, FN1, FOS, FOXM1, FSCN1, FSTL3, FTL, GAMT, GDF15, GJA1, GLRX, GRINA, GSTM4, H1-10, H2AC18, H2BC5, HCFC1R1, HDAC5, HERC4, HES1, HIF1A, HLA-B, HLA-C, HMG20B, HMGA1, HMOX1, HNRNPA1L3, HSPB1, HSPG2, ICAM1, ID1, IER3, IFITM3, IGF1R, IL6ST, ILK, ISG15, ISYNA1, ITGA2, ITGA5, ITGA6, ITGAV, ITGB1, ITGB3, ITM2C, JAG1, JMJD1C, JUN, JUNB, JUND, KCNK2, KCNK4, KIF22, KIFC2, KLF2, KLF4, LGALS1, LGR4, LMNA, LMO7, LOXL2, LOXL3, LRP5, LRRC20, LTN1, MACF1, MAFF, MAP4K4, MAPK1, MAPK14, MAPK3, MARCKSL1, MAZ, MCRIP1, MDM4, MELK, MET, MICAL1, MMP14, MMP2, MOSPD3, MRTFA, MRTFB, MT2A, MVP, MXI1, MYH10, MYH9, MZT2B, NAA15, NAMPT, NAPRT, NCEH1, NCOA7, NET1, NF2, NFE2L2, NFE2L3, NFKB1, NFKBIZ, NHERF1, NHERF2, NHSL3, NOS3, NOTCH1, NOTCH2, NOTCH3, NPIPA9, NR2F2, NRBP2, NRP2, NUCB2, OAF, ORAI1, OSR2, PANX1, PAQR4, PCBD1, PCK2, PDLIM7, PECAM1, PELI1, PHLDA2, PICK1, PIEZO1, PIEZO2, PIK3CA, PIP5K1C, PKD1, PKD2, PLAUR, PLCD3, PLD2, PLEC, PLPPR2, PLS3, PLXNA1, PLXNA3, PLXNB1, PLXNB2, PLXND1, PNPLA2, PPDPF, PTGS2, PTK2, PTX3, PVR, PXN, RAC1, RARG, RBM38, RCN1, RDH10, RELA, RHOA, RHOB, RICTOR, RIF1, RND3, ROCK1, ROCK2, RUNX2, RXRA, SCNN1A, SESN2, SGK1, SH3KBP1, SHCBP1, SIPA1L3, SLC25A24, SLC2A4RG, SLC5A3, SLC7A5, SLC9A1, SMAD2, SMAD3, SMARCD3, SMC4, SMC6, SMOX, SNX9, SOX9, SPP1, SPPL2B, SRC, SRF, SSBP3, SSBP4, STAT3, STMN1, SUN2, SYNE2, TACC2, TAGLN, TEAD1, TEAD2, TEAD3, TEAD4, TEDC1, TGFB1, TGFB2, TGFB3, TGFBI, TGFBR1, THEM6, TIMP1, TIMP2, TJP1, TK1, TLE5, TLN1, TLN2, TMEM120A, TMEM160, TMEM219, TMEM63A, TMEM63B, TMTC3, TNC, TNK2, TOB1, TP53I3, TPM1, TPM2, TRAPPC6A, TRNP1, TRPA1, TRPC1, TRPC6, TRPM4, TRPM7, TRPT1, TRPV1, TRPV4, TTK, TTN, TTYH3, TUBB3, TWIST1, UAP1, ULK1, USB1, VCAM1, VCL, VEGFA, VIM, WAS, WWTR1, YAP1, ZBTB38, ZNF107, ZNF362, ZNF444, ZYX
Column: 13040_2025_496_MOESM3_ESM.xlsx-Table_S6-Unnamed_0; 13040_2025_496_MOESM3_ESM.xlsx-Table_S6-Unnamed_1

Paper: PMC12625330
